Paper: PMC9776514
Gene lists read by software from the paper's tables and supplementary files (Rummagene). Names were converted to human gene symbols, whatever the organism studied; row order is not kept.

Column: cancers-14-06227.nxml--Unnamed_0
Caption: a majority of these were hypermethylated (200 DMRs) with only few hypomethylations (22 DMRs) (**Table 3**)  Top differentially methylated regions (DMRs; 15 hypermethylated, 10 hypomethylated) ordered by average methylation differential (Mean Diff.) between high-grade (2, 3) and low-grade (1) meningiomasHypermethylatedin high gradesREC8C2CD4DKIFC2CALCBHEPACAMDCDC2CPAX6SPEGLTBP4WNK2PITX1KLBB4GALNT1IRX1Hypomethylatedin high gradesARHGAP23PATJCACNA1HTHSD4DNAJB6TP63LINC01589DHX30RBM47
Genes (22): WNK2 KIFC2 PAX6 THSD4 C2CD4D CACNA1H TP63 KLB DHX30 B4GALNT1 PITX1 SPEG DNAJB6 LTBP4 HEPACAM CALCB RBM47 ARHGAP23 PATJ REC8 DCDC2C IRX1
